Paper: PMC1866181
Gene lists read by software from the paper's tables and supplementary files (Rummagene). Names were converted to human gene symbols, whatever the organism studied; row order is not kept.

Column: pone.0000465.s005.xls-Sheet1-Unnamed_11
Caption: the expression profile of 179 genes associated with age and exercise training (Figure 3, **Table S5**)  Exercise reverses gene expression in older adults to that of younger adults. 179 genes are shown relative to the average of young expression both before and after 6 months of exercise training. The readings are the average of the 14 adults listed in Supplemental Table 1, Post exercise. NB, Figure 3a is a diagram of this data.(0.12 MB XLS)  Click here for additional data file
Genes (143): ABCA5 ABCA8 ABI2 ACOT13 ADH1A ADH1B ADPRS AFG1L AGO4 AK2 AKAP7 ALDH1B1 ARHGEF6 ATM ATP1B4 ATP5MC1 ATP5MC3 ATP5ME ATP5MJ ATP5PD ATP5PF BRF2 C17orf75 C1QB C6orf136 CAMTA1 CDC14B CDO1 CHCHD3 CIRBP CISD1 CKMT2 CMC2 CRIM1 CS CYP1B1 DECR1 ETFDH FABP3 FAM241B FLRT3 FOSL2 FUNDC2 H3-3B HDDC2 HMGN2 HPGD HSD11B1 ISCA1 ITGB1BP2 KAZALD1 KCNJ16 KLF5 KRT10 LACTB LAMTOR5 LGI1 LGI4 LGR5 LINS1 LRP1B LYPLA1 MAPK8IP3 MAPKAP1 MCTS1 MGST2 MICOS13 MIPEP MROH8 MRPL13 MRPL34 MRPL35 MRPL41 MRPL49 MRPS16 MRPS28 MRPS33 MRPS5 MTFP1 MTO1 MTX2 NAMPT NDUFB10 NDUFB8 NDUFS3 NUDT8 OCRL OTUD4 PAFAH1B3 PAQR9 PCNT PDE4A PDE4B PDHA1 PERP PEX16 PIAS2 PKM PLAG1 PLIN3 PMP22 POLE4 PPARGC1A PPP2R3C PTGR1 RBPJ RPP25L RXRG SCN4B SDHB SH3KBP1 SIRPA SIRT4 SLBP SLC15A4 SLC16A3 SLC25A11 SLPI SNTG2 SORD SPTSSA STX5 SUCLG1 SUMO3 SUPV3L1 TAF6L TAF9 TNFRSF10B TP63 TRMT5 TSC22D1 TSLIG1 UBP1 UQCRC1 VEGFB VIM WDR6 WDR77 WDR91 ZFHX3 ZFP36L1 ZFYVE9 ZNF226

Column: pone.0000465.s003.xls-Sheet1-HYPERLINKED_GENE_NAME
Caption: decreased with age (Cluster 2): a striking association with energy metabolism and mitochondrial function (**Table S3**)  GO miner analysis of the genes listed in Supplemental Table 2. For a complete description of the column headers, see http://discover.nci.nih.gov/gominer/hi-thruput-defs.jsp.(0.51 MB XLS)  Click here for additional data file
Genes (280): AARS1 ABCA8 ABCD3 ABLIM2 ADAMTS5 ADH1A ADH1B AGO4 AIFM1 AK2 AKAP7 AKAP8 ALDH1B1 AMOT AP2B1 AP3S1 APOD ARHGAP1 ARHGEF6 ASMTL ASXL1 ATG12 ATM ATP1B4 ATP5F1C ATP5MC3 ATP5ME ATP5PD ATP5PF BCL2 BHLHE41 BRF2 C1QB C1S CACNG1 CBLB CCN5 CCNL2 CD14 CDC14B CDC26 CDKN1A CDKN2B CDKN2C CDO1 CEBPB CHAD CHTF18 CKMT2 CLEC11A COL4A5 COPS5 COQ3 COX10 CRADD CREB1 CRIM1 CRKL CRY2 CRYAB CS CTH CXXC1 CYCS CYP1B1 DCLRE1C DDX17 DDX23 DECR1 DIDO1 DLAT DLD DMRT2 DNAJC7 DNM1L DPF2 DUSP19 ECI2 EIF4EBP1 ENPP5 EPB41L3 ETFDH ETNPPL EXOSC10 F13A1 FAAH FABP3 FANCG FBXO21 FBXO22 FDXR FEZ2 FKBP14 FOLR2 FOSL2 FOXC1 FOXO1 FTL FUT6 FXN GADD45G GGT7 GLRX2 GOT2 H1-10 HACD1 HCCS HDAC4 HDAC5 HGS HIBADH HIBCH HMBS HMGN2 HNRNPA2B1 HNRNPAB HNRNPM HOXB2 HPGD HPN HSD11B1 HSD17B7 HSPA4L IDH1 IDH3A INPP1 JUND KCNJ16 KLF13 KLF5 LGI1 LIPT1 LRP1B LSM10 LTBP2 LYPLA1 MAFG MAN2A1 MAP3K5 MAPK8IP3 MARK1 MCM7 MGST2 MIPEP MKKS MOCS2 MRC1 MRPL13 MRPL15 MRPL34 MRPL35 MRPL49 MRPS16 MRPS18B MRPS33 MRPS5 MTIF2 MTMR4 MTO1 MTX2 MYC NARS1 NDUFA9 NDUFB3 NDUFB8 NDUFS2 NDUFS3 NEU1 NFX1 NKTR NME2 NME3 NNT NR1D1 NUP62 NUSAP1 OCRL OPN3 OXA1L PABPC4 PAFAH1B3 PCBD2 PCCA PCNT PCTP PDHA1 PDHB PECR PEX16 PIAS2 PITPNM1 PKM PLA2G4B PLCE1 PMP22 POMT1 PPIF PRKAG1 PTGES2 PTGR1 PTPN3 RAB13 RAB18 RAB40C RABEP1 RABGGTB RAD51B RBFOX2 RBM5 RBPJ RFX1 RING1 RNF144A RPS6KC1 RXRG SCN4B SDHAF3 SDHB SDHC SF3B2 SFXN4 SIN3A SIRT4 SIRT5 SKAP2 SLBP SLC15A4 SLC16A3 SLC25A11 SLC25A12 SLC25A19 SLC25A28 SLC7A6 SNAI2 SOCS2 SORD SOX15 SPHK2 SRSF4 ST8SIA5 STRADB STX7 SUCLA2 SUCLG1 SUMO3 TAF5 TAF6L TAF9 TARS1 TEP1 TIMM8A TMBIM6 TNFRSF10B TP63 TPI1 TTF2 UBP1 UCHL3 UQCRB UQCRC1 UQCRC2 UQCRFS1 UQCRH UXS1 VEGFB VIM VLDLR XBP1 XRCC2 ZFHX3 ZFYVE9 ZNF226 ZNF264 ZNF266 ZNF274 ZNF32 ZNF415 ZNF430 ZNF454 ZNF91

Column: pone.0000465.s002.xls-Age-Unnamed_6
Caption: differentially expressed using a false-discovery rate (FDR) of 5% between the two age groups (**Table S2**)  Differential Gene expression as a function of age in physiologically normal individuals. Differentially expressed genes are ranked from most significantly changed to least significant, with a cutoff at 5% FDR.(0.29 MB XLS)  Click here for additional data file
Genes (462): AARS1 ABCA5 ABCA8 ABCA9 ABCD3 ABHD1 ABI2 ABLIM2 ACOT13 ADAMTS5 ADH1A ADH1B ADPRS AFG1L AGO4 AIFM1 AK2 AKAP7 AKAP8 ALDH1B1 AMOT ANP32B AP2B1 AP3S1 AP5M1 APBB3 APOBEC3A APOD ARFGAP2 ARHGAP1 ARHGEF6 ARPP21 ASMTL ASXL1 ATG12 ATM ATP1B4 ATP5F1C ATP5MC1 ATP5MC3 ATP5ME ATP5MJ ATP5PD ATP5PF ATRAID AVPI1 BCL2 BHLHE41 BRF2 C17orf75 C1QB C1S C6orf136 C7orf25 C9orf85 CACNG1 CAMTA1 CBLB CCN5 CCNL2 CD14 CDC14B CDC26 CDKN1A CDKN2B CDKN2C CDO1 CEBPB CENATAC CFAP61 CHAD CHCHD3 CHCHD4 CHTF18 CIRBP CISD1 CKMT2 CLEC11A CLSTN1 CMC2 CMKLR2 COBLL1 COL4A5 COPS5 COPS6 COQ3 COX10 COX7A2 CRADD CREB1 CRIM1 CRKL CRY2 CRYAB CS CTH CXXC1 CYCS CYP1B1 DCLRE1C DDX17 DDX23 DDX42 DDX55 DECR1 DEXI DIDO1 DLAT DLD DMRT2 DNAJC7 DNM1L DOP1B DPF2 DPH5 DUSP19 DZIP3 ECHDC1 ECI2 EIF4EBP1 ENPP5 EPB41L3 ERAP2 ETFDH ETNPPL EXOSC10 F13A1 FAAH FABP3 FAM107A FAM107B FAM241B FANCG FBLN1 FBLN5 FBXO21 FBXO22 FDXR FEZ2 FKBP14 FLRT3 FOLR2 FOSL2 FOXC1 FOXO1 FST FTL FUNDC2 FUT6 FXN FZD7 GADD45G GATAD1 GGCT GGT7 GLRX2 GNPNAT1 GNPTG GON7 GOT2 GRAMD2B GREB1L GTF3C6 H1-10 H3-3B HACD1 HCCS HDAC4 HDAC5 HDDC2 HGS HIBADH HIBCH HMBS HMGN2 HNRNPA2B1 HNRNPAB HNRNPM HOXB2 HPGD HPN HSD11B1 HSD17B7 HSPA4L HYI IDH1 IDH3A IMMT INPP1 IRS1 ISCA1 ITGB1BP2 JUND KAZALD1 KBTBD6 KCNJ16 KIAA1217 KLF13 KLF5 KRT10 LACTB LAMTOR5 LGI1 LGI4 LGR5 LINS1 LIPT1 LOXL4 LRP1B LSM10 LTBP2 LYPLA1 LYSET LYVE1 MAFG MAGED2 MAN2A1 MAP3K5 MAP3K7CL MAPK8IP3 MAPKAP1 MARK1 MCM7 MCTS1 MCUR1 MGP MGST1 MGST2 MICOS13 MID2 MIPEP MKKS MOCS2 MPC1 MPHOSPH8 MPZL2 MRC1 MROH8 MRPL13 MRPL15 MRPL30 MRPL34 MRPL35 MRPL41 MRPL49 MRPS16 MRPS18B MRPS28 MRPS33 MRPS5 MRTO4 MT1X MTFP1 MTIF2 MTIF3 MTMR4 MTO1 MTRES1 MTX2 MYC NAMPT NAPB NARS1 NDEL1 NDUFA9 NDUFAF4 NDUFAF7 NDUFB10 NDUFB3 NDUFB8 NDUFS2 NDUFS3 NEU1 NFX1 NIPSNAP3B NISCH NKTR NMB NME2 NME3 NNMT NNT NR1D1 NT5C2 NUDT6 NUDT8 NUP62 NUSAP1 OCRL OPN3 OTUD4 OXA1L PABPC4 PAFAH1B3 PAQR9 PCBD2 PCCA PCNT PCTP PDE4A PDE4B PDHA1 PDHB PDLIM5 PDSS1 PECR PERP PEX16 PIAS2 PIP4K2B PITPNM1 PKM PLA2G4B PLAG1 PLCE1 PLGRKT PLIN3 PMP22 POLE4 POMT1 PPARGC1A PPDPF PPIF PPP2R3C PRADC1 PRKAG1 PRPF3 PTGES2 PTGR1 PTPN3 RAB13 RAB18 RAB40C RABEP1 RABGGTB RAD51B RBFOX2 RBM18 RBM23 RBM5 RBPJ RFTN1 RFX1 RGN RIC8B RING1 RNF144A RNF5 RNF6 RPP25L RPS6KC1 RRAGD RTN4IP1 RTTN RWDD1 RXRG SAT1 SCN4B SDHAF3 SDHB SDHC SELENOM SF3B2 SFXN4 SH3KBP1 SIN3A SIRPA SIRT4 SIRT5 SKAP2 SLBP SLC15A4 SLC16A3 SLC25A11 SLC25A12 SLC25A19 SLC25A28 SLC38A1 SLC6A3 SLC7A6 SLPI SNAI2 SNTG2 SOCS2 SORD SOX15 SPHK2 SPTSSA SRRM2 SRSF4 ST6GALNAC2 ST8SIA5 STRADB STX5 STX7 SUCLA2 SUCLG1 SUMO3 SUPV3L1 SYAP1 SYNGR1 TAF5 TAF6L TAF9 TARS1 TBKBP1 TBL3 TEP1 TIMM21 TIMM8A TMBIM4 TMBIM6 TNFRSF10B TP53INP2 TP63 TPI1 TPM3 TPPP2 TPPP3 TRAK2 TRIM58 TRMT112 TRMT5 TSC22D1 TSLIG1 TTF2 UBP1 UCHL3 UQCRB UQCRC1 UQCRC2 UQCRFS1 UQCRH USP54 UXS1 VEGFB VEGFD VIM VLDLR WDR12 WDR6 WDR77 WDR91 WNT11 XBP1 XRCC2 ZBTB44 ZC3H7A ZFHX3 ZFP36L1 ZFYVE9 ZMAT3 ZNF226 ZNF264 ZNF266 ZNF274 ZNF32 ZNF415 ZNF430 ZNF454 ZNF577 ZNF91
